Paper: PMC10257723
Gene lists read by software from the paper's tables and supplementary files (Rummagene). Names were converted to human gene symbols, whatever the organism studied; row order is not kept.

Column: 41467_2023_38951_MOESM4_ESM.xlsx-SupData_6-Unnamed_1
Caption: for a strong deficit of homozygosity among protein-altering sequence variants in a meta-analysis of **1**  Supplementary Data 1-23
Genes (2480): A2ML1, A3GALT2, A4GNT, AADAC, AADAT, AAGAB, AAR2, AARD, AARSD1, ABCA10, ABCA13, ABCA7, ABCA8, ABCA9, ABCB5, ABCB6, ABCC12, ABCC2, ABCC3, ABCC4, ABCC6, ABCC9, ABCG8, ABHD14B, ABHD15, ABHD18, ABHD4, ABLIM1, ABRAXAS1, ABTB1, ACACB, ACAD9, ACADL, ACCSL, ACOT11, ACOT6, ACOT8, ACOX2, ACOXL, ACRBP, ACSF3, ACSM1, ACSM3, ACSM4, ACTR5, ADAM2, ADAM32, ADAM7, ADAM8, ADAMTSL1, ADAMTSL3, ADAMTSL4, ADAP1, ADAP2, ADCK1, ADCK2, ADCY10, ADCY4, ADCY9, ADD1, ADGRA1, ADGRD2, ADGRE1, ADGRE2, ADGRE3, ADGRF3, ADGRG7, ADGRV1, ADH1C, ADPRH, ADRA1A, AEBP1, AFM, AFMID, AGAP1, AGBL1, AGBL2, AGBL3, AGK, AGL, AGMAT, AGMO, AGR3, AGXT2, AHCTF1, AHI1, AIM2, AIP, AIRE, AIRIM, AJUBA, AK8, AKR1A1, AKR1C3, AKR1D1, ALDH1B1, ALDH1L1, ALDH1L2, ALDH7A1, ALDH9A1, ALG12, ALG8, ALKBH3, ALKBH6, ALKBH8, ALLC, ALMS1, ALOX15, ALOX15B, ALOX5, ALPK1, ALPK2, ALS2CL, ANGEL1, ANGEL2, ANGPT4, ANGPTL6, ANGPTL7, ANKAR, ANKK1, ANKLE1, ANKMY2, ANKRD1, ANKRD24, ANKRD27, ANKRD42, ANKRD60, ANLN, ANO10, ANO2, ANO5, ANO6, ANO7, ANPEP, ANXA1, AOAH, AOC2, AOX1, AP1G2, AP1M2, AP4S1, AP5Z1, APBB1, APBB3, APCDD1, APIP, APOA2, APOBEC1, APOC3, APPL2, APTX, AQP5, AQP8, ARGFX, ARHGAP21, ARHGAP33, ARHGAP40, ARHGEF2, ARHGEF33, ARHGEF37, ARHGEF39, ARID2, ARID3C, ARID4A, ARL10, ARL13B, ARL2, ARL6IP4, ARL8B, ARL9, ARMC5, ARMH2, ARMH4, ARSA, ARSG, ART1, ART5, ARVCF, ASAH2, ASB13, ASB15, ASB18, ASB4, ASB6, ASB8, ASCC1, ASCL4, ASIC3, ASIC4, ASPG, ASPM, ASPN, ASPSCR1, ATG4C, ATG9B, ATIC, ATM, ATP10B, ATP12A, ATP13A5, ATP1A4, ATP2C2, ATP5PB, ATP6V1B1, ATP7B, ATP8A1, ATP8B3, ATPAF1, ATR, AUNIP, AURKC, AXDND1, B3GALNT1, B3GLCT, B4GALNT2, BAAT, BABAM2, BAZ2A, BBS2, BCAR1, BCAS1, BCAS3, BCL2L11, BCL2L12, BCL2L15, BCO1, BDH2, BDKRB1, BEAN1, BFSP1, BHMT2, BICDL2, BIRC5, BIRC6, BKGD, BLM, BLOC1S6, BLZF1, BMP1, BNIP5, BNIPL, BORA, BPIFA2, BPIFB4, BRCA1, BRCA2, BRD10, BRF2, BRIP1, BRIX1, BRPF3, BTN2A1, BTN3A2, BTNL9, BUD23, C11orf21, C11orf65, C11orf96, C12orf56, C14orf93, C17orf100, C19orf25, C19orf44, C19orf53, C19orf67, C1QTNF8, C1R, C1orf105, C1orf116, C1orf167, C1orf216, C1orf50, C1orf56, C20orf141, C20orf173, C20orf202, C20orf96, C22orf23, C2CD3, C2orf76, C2orf81, C3orf52, C4orf50, C4orf54, C5orf52, C6, C6orf163, C7, C7orf33, C8B, C8orf74, C8orf82, C9, C9orf152, C9orf43, C9orf85, CA12, CABP2, CACNA2D1, CACNA2D3, CACNA2D4, CACNB2, CAGE1, CALHM6, CALML4, CAMKK2, CAMP, CAMTA1, CAPN12, CAPN14, CAPN2, CAPN5, CAPN9, CAPS2, CARD14, CARD9, CARF, CARS2, CASD1, CASP4, CASP5, CASQ1, CATSPERE, CATSPERG, CATSPERQ, CATSPERT, CAVIN4, CBLC, CBLIF, CBR4, CC2D2A, CCAR2, CCDC102B, CCDC125, CCDC14, CCDC141, CCDC142, CCDC150, CCDC163, CCDC17, CCDC171, CCDC175, CCDC178, CCDC180, CCDC183, CCDC30, CCDC34, CCDC40, CCDC59, CCDC60, CCDC63, CCDC78, CCDC81, CCDC83, CCDC88C, CCDC9, CCDC91, CCDC9B, CCL28, CCNB1, CCND3, CCNI2, CCNO, CCRL2, CCSER2, CCT6B, CD101, CD163L1, CD1B, CD1D, CD300C, CD36, CD44, CD5L, CD68, CD84, CD96, CDC20, CDC7, CDH26, CDHR2, CDHR3, CDHR4, CDK15, CDK18, CDK5RAP1, CDKAL1, CDKL1, CDNF, CEACAM1, CEACAM3, CEACAM7, CENPF, CENPN, CENPP, CENPQ, CENPW, CEP112, CEP128, CEP162, CEP164, CEP250, CEP290, CEP295, CEP63, CEP78, CEP89, CEP95, CERKL, CES5A, CFAP100, CFAP119, CFAP144, CFAP157, CFAP206, CFAP210, CFAP221, CFAP251, CFAP410, CFAP45, CFAP46, CFAP54, CFAP57, CFAP61, CFAP90, CFAP92, CFAP99, CFDP1, CFHR5, CFI, CFTR, CGN, CGREF1, CHAC2, CHD1L, CHEK1, CHFR, CHGB, CHIA, CHIT1, CHLSN, CHMP4A, CHP2, CHPF2, CHRNA2, CHRNA6, CHRNG, CHURC1, CIAO3, CIAPIN1, CIMAP2, CIMIP2A, CIMIP2B, CIZ1, CKM, CLCA2, CLCA4, CLCC1, CLCN1, CLDN12, CLDN18, CLDN20, CLEC11A, CLEC12A, CLEC2A, CLEC4M, CLMB, CLN3, CLN5, CLRN1, CMC2, CMYA5, CNDP1, CNGA4, CNGB3, CNMD, CNOT1, CNTLN, CNTROB, COA1, COASY, COL15A1, COL18A1, COL21A1, COL23A1, COL24A1, COL4A1, COL4A3, COL6A6, COL7A1, COL9A2, COPS6, COPS8, COQ5, COQ6, CORO1C, CORO2A, CORO7, COX15, COX6A2, COX6B2, COX7A2L, COXFA4L3, CPA4, CPAMD8, CPB1, CPLANE1, CPNE1, CPSF4L, CPVL, CPZ, CR2, CRACR2A, CRB2, CREB3L2, CREB3L3, CRELD1, CREM, CRHR2, CRIP3, CRISP1, CRLF3, CRNKL1, CROCC, CROCC2, CROT, CRTAP, CRYBA4, CRYBG1, CRYBG2, CRYGC, CRYZ, CSAD, CSGALNACT1, CSN1S1, CSRP2, CST9L, CSTB, CSTL1, CTBP2, CTC1, CTNS, CTPS1, CTRL, CTSC, CTSH, CTSW, CTU2, CUBN, CUL9, CUTC, CUX2, CWF19L2, CWH43, CXCL11, CXCL6, CXCL8, CXCR1, CYB561, CYB561D2, CYB5D2, CYBC1, CYP1A1, CYP1B1, CYP26C1, CYP2C18, CYP2C19, CYP3A43, CYP3A5, CYP4X1, CYREN, CYYR1, DAB1, DAP, DAPL1, DARS2, DBF4, DBF4B, DBH, DBNDD1, DCAF15, DCAF4L2, DCAKD, DCBLD1, DCD, DCDC2B, DCDC2C, DCLRE1A, DDX1, DDX20, DDX27, DDX31, DDX4, DDX51, DDX52, DDX55, DDX59, DDX60L, DEAF1, DEFA6, DEFB132, DEGS1, DELE1, DENND1C, DENND2D, DEUP1, DGAT2, DGKA, DGKQ, DHCR7, DHDH, DHRS13, DHRS7B, DHRS7C, DHRS9, DHX37, DHX57, DIAPH3, DIS3, DIS3L2, DIXDC1, DLEC1, DLGAP5, DMGDH, DNA2, DNAH1, DNAH10, DNAH11, DNAH12, DNAH17, DNAH2, DNAH3, DNAH5, DNAH6, DNAH7, DNAH8, DNAH9, DNAI1, DNAI4, DNAJB2, DNAJC21, DNAJC28, DNAL1, DNAL4, DNASE1, DNASE2B, DNHD1, DOCK3, DOCK6, DOCK9, DOK4, DOK7, DOLK, DPEP2, DPM1, DPP7, DPY19L4, DPYD, DQX1, DRC1, DRC11, DRC4, DRD4, DSC3, DSCC1, DSE, DSN1, DST, DUOX1, DUOX2, DUSP16, DUSP18, DUXB, DYDC1, DYNC2H1, DYTN, EBPL, ECE2, ECH1, ECHDC2, ECHDC3, ECI2, ECM2, ECRG4, ECSIT, ECT2, ECT2L, EEIG2, EFCAB12, EFCAB13, EFCAB3, EFCAB5, EFCAB6, EFCAB8, EFCC1, EFHB, EGFL7, EGR4, EHBP1L1, EHHADH, EIF4G3, EIF5B, ELMO3, ELOF1, ELOVL5, ELP1, EMC10, EMC2, EMC9, EME1, EME2, EMILIN2, ENDOG, ENDOU, ENDOV, ENGASE, ENKD1, ENKUR, ENO4, ENPP1, ENPP3, ENTHD1, ENTPD4, ENTPD7, ENTREP3, EPB41L4A, EPG5, EPHA1, EPHB6, EPN3, EPPK1, EPS8L3, ERAP1, ERCC6, ERCC6L2, ERG, ERI2, ERICH2, ERICH6, ERMARD, ERN2, ERO1B, ERV3-1, ESF1, ESPL1, ESR2, ETFBKMT, ETV2, EVL, EXO1, EXO5, EXOC3L1, EXOC3L4, EXOSC4, EXOSC9, EXTL1, EYS, FAAH, FAH, FAM135A, FAM13A, FAM149B1, FAM161A, FAM167B, FAM186A, FAM194C, FAM219B, FAM221A, FAM221B, FAM227B, FAM228B, FAM234A, FAM237A, FAM47E, FAM81B, FANCI, FANCL, FANCM, FANK1, FASTKD1, FASTKD3, FASTKD4, FAXDC2, FBLN7, FBN3, FBXL12, FBXL8, FBXO10, FBXO43, FBXW8, FBXW9, FCGBP, FCHSD1, FCRL1, FCRL3, FCRL4, FCRL5, FER1L5, FER1L6, FETUB, FGD4, FGF14, FGFRL1, FGGY, FGL1, FHAD1, FHIP2B, FHOD1, FIBCD1, FIGNL1, FILIP1, FITM1, FKBP14, FKBP7, FLII, FMO2, FMO3, FNDC1, FNDC7, FNDC8, FOLR1, FOLR3, FOXN4, FOXP2, FOXRED1, FPGT, FREY1, FRMD1, FRMD5, FSCN3, FSIP1, FSIP2, FTCD, FYB2, G6PC2, GABPB1, GABRA6, GABRR3, GAL3ST2, GALM, GALNT5, GALR2, GARIN1B, GARIN2, GARIN5A, GAS2, GAS2L2, GASK1A, GASK1B, GBE1, GBP4, GBP5, GBP7, GC, GCA, GCKR, GCN1, GDAP2, GDPD5, GEM, GFM1, GFM2, GFRA1, GFRAL, GFY, GGA1, GGA2, GGN, GHDC, GIMAP2, GJB2, GJB4, GJB6, GJC3, GLIPR1L1, GLIPR2, GLRX2, GLS2, GLYATL1, GLYCTK, GMPR, GNA14, GNAQ, GNAT3, GNAZ, GNB1L, GNLY, GNPDA2, GNPTAB, GNRH2, GPAT3, GPATCH3, GPATCH4, GPD2, GPHA2, GPLD1, GPNMB, GPR137B, GPR142, GPR150, GPR151, GPR161, GPR162, GPR179, GPR87, GPRC5A, GPRC5B, GPRC5D, GRAMD1A, GRAMD1B, GRAMD2A, GRHPR, GRIA1, GRID2, GRIFIN, GRIN3B, GRM6, GRP, GSDME, GSG1, GSN, GSTM2, GSTM4, GSTO2, GTF2F1, GTF2H3, GTF3C5, GUCA1C, GUCY2D, GUF1, GXYLT2, GYG1, GZMA, H2AC12, H2BC6, H3C6, H4C2, H4C6, HABP2, HACD1, HAGH, HAP1, HARS2, HAS1, HASPIN, HAUS3, HBG2, HBM, HCFC2, HDDC3, HEATR1, HEATR5A, HEATR5B, HEATR6, HEATR9, HELB, HELQ, HEMGN, HEPHL1, HERC6, HEXA, HEXD, HFM1, HGFAC, HHIPL1, HHIPL2, HHLA2, HIF3A, HINT3, HLTF, HMCN1, HMCN2, HOOK2, HOPX, HOXD10, HPGD, HPS5, HPSE, HR, HS1BP3, HS3ST6, HSD17B13, HSD17B2, HSF2, HSF2BP, HSPA9, HSPD1, HTR2B, HTRA4, HUS1, HYAL4, IARS1, ICA1L, ICAM3, IDE, IDUA, IFI35, IFI44L, IFIH1, IFITM10, IFNA5, IFNB1, IFNGR2, IFNK, IFT140, IFT57, IFT74, IFT88, IGF2, IGFBP1, IGFL2, IGFLR1, IGFN1, IGHMBP2, IGIP, IGSF10, IGSF11, IGSF22, IGSF5, IL15RA, IL16, IL17RC, IL18R1, IL1R2, IL20, IL2RB, IL3, IL31RA, IL33, IL36G, IMMP2L, IMP4, IMPG1, ING1, INHBC, INIP, INPP5B, INSC, INSIG1, INSL6, INTS11, INTS14, INVS, IP6K3, IQCE, IQCK, IQCM, IQCN, IQGAP1, IQGAP2, IQGAP3, IRAK1BP1, IRAK2, IRAK3, IRAK4, IRF7, ISM2, ITGA11, ITGA3, ITGAD, ITGAE, ITGB3BP, ITIH2, ITIH5, ITLN2, ITPR3, ITPRID1, ITSN2, IVD, IWS1, IYD, IZUMO1R, JAGN1, JAML, JMJD4, JMJD7-PLA2G4B, JMJD8, JSRP1, KANK4, KAT2A, KAT2B, KATNAL2, KATNIP, KAZALD1, KCNIP2, KCNJ10, KCNK16, KCNQ1, KCNRG, KCNU1, KCP, KCTD19, KDM2B, KDM4B, KEL, KIAA0408, KIAA0586, KIAA0825, KIAA0930, KIAA1328, KIAA1614, KIAA2012, KIF13B, KIF16B, KIF19, KIF20B, KIF24, KIFC3, KIRREL2, KIZ, KLHDC1, KLHDC4, KLHL33, KLHL35, KLK13, KLK14, KLRF1, KMT2C, KMT5C, KNG1, KNL1, KNOP1, KRT31, KRT33B, KRT36, KRT38, KRT73, KRT75, KRT76, KRT82, KRTAP13-1, KRTAP19-3, KRTAP21-2, KRTCAP3, L3MBTL1, L3MBTL4, LACTB, LACTBL1, LAMA2, LAMB3, LAMB4, LAMC3, LARGE2, LARP1, LARP4, LASP1, LCE3C, LDHA, LDHAL6A, LDLRAD3, LELP1, LEMD1, LFNG, LGALS14, LGALS3BP, LGALS8, LGI1, LGR6, LHCGR, LIAT1, LIFR, LIG1, LIG3, LILRB3, LIME1, LIMS1, LINS1, LIPH, LIPJ, LIPK, LIPM, LIPT1, LLPH, LMBR1L, LMBRD1, LMCD1, LMF1, LMO7, LMTK1, LNX1, LONP2, LPA, LPIN3, LPO, LPP, LRCH3, LRIG1, LRIG3, LRMDA, LRRC19, LRRC39, LRRC43, LRRC53, LRRC55, LRRC69, LRRC7, LRRC71, LRRC74A, LRRC75B, LRRC9, LRRCC1, LRRD1, LRRIQ3, LRRK2, LRTM1, LRTOMT, LSM12, LSMEM2, LSR, LTB4R2, LTC4S, LTK, LTN1, LTV1, LUC7L3, LVRN, LY75, LYG1, LYSMD4, LZTR1, M1AP, MAD2L2, MADCAM1, MAGEF1, MALL, MALRD1, MALSU1, MAMDC4, MAML1, MAN2A2, MAN2B2, MAN2C1, MANF, MANSC4, MAP1A, MAP1S, MAP3K6, MAP4, MAPK12, MAPK13, MAPK8IP3, MARCHF7, MATN2, MATN4, MBIP, MBP, MCEMP1, MCMDC2, MCOLN2, MCPH1, MCTP2, MCU, ME1, MEAK7, MED12L, MED19, MED31, MEDAG, MEGF11, MEGF6, MEI1, MELK, MELTF, MEMO1, MEPE, MESP1, MET, METAP1, METAP1D, METTL17, METTL21A, METTL24, METTL8, MEX3D, MFGE8, MFRP, MFSD1, MFSD12, MFSD6L, MGAM2, MGAT4B, MGAT4D, MIA2, MICAL1, MICAL2, MICAL3, MICU2, MIGA1, MINDY1, MINK1, MIS18BP1, MITD1, MLH3, MLIP, MLNR, MMAA, MMACHC, MMP19, MMP20, MMP8, MMP9, MMRN1, MND1, MNMIP1, MNT, MOB1B, MOCOS, MOK, MON1B, MORN1, MOXD1, MPO, MPP4, MPPE1, MPZL2, MRNIP, MRO, MROH2A, MROH2B, MROH5, MROH8, MRPL15, MRPL32, MRPL39, MRPL48, MRPS15, MRPS18A, MRPS34, MRS2, MS4A12, MS4A18, MS4A2, MS4A6A, MSR1, MSRA, MSS51, MST1R, MTARC1, MTERF1, MTFR1, MTFR2, MTG2, MTHFD1, MTHFD2L, MTMR6, MTNAP1, MTOR, MTRES1, MTRR, MTUS1, MUC13, MUC16, MUC17, MUC19, MUC4, MUC6, MVP, MXRA7, MYBBP1A, MYBPC2, MYBPH, MYBPHL, MYCBP2, MYCT1, MYEF2, MYH1, MYH13, MYH15, MYH4, MYH7B, MYH8, MYL1, MYL4, MYL6, MYO15A, MYO15B, MYO18B, MYO19, MYO1A, MYO3A, MYO7B, MYOF, MYOM1, MYOM2, MYOM3, MYOZ3, NAA11, NAA38, NACA2, NAPEPLD, NAT9, NBAS, NBEAL1, NCAM1, NCAPD2, NCKAP5, NCOR2, NDOR1, NDRG2, NDRG4, NDUFA5, NDUFAF8, NEB, NEBL, NEK4, NEK9, NEU3, NEURL2, NFKB1, NFKBIE, NGDN, NGLY1, NHERF4, NHSL1, NID2, NINL, NIP7, NIPSNAP3A, NIT1, NIT2, NKAPL, NKX1-2, NLRP1, NLRP12, NLRP14, NLRP4, NLRP5, NLRP8, NLRP9, NLRX1, NME3, NME5, NME6, NMI, NMRK1, NMRK2, NMS, NMU, NMUR1, NOC3L, NOC4L, NOD1, NOL3, NOM1, NOP53, NOX5, NOXA1, NOXO1, NPC2, NPFFR1, NPFFR2, NPHP3, NPHS1, NPL, NPSR1, NPVF, NRAP, NRDE2, NREP, NRIP2, NRSN1, NSL1, NSUN6, NT5DC3, NTHL1, NTN3, NTRK3, NUDT13, NUDT15, NUDT16L1, NUDT19, NUDT6, NUDT7, NUDT8, NUF2, NUGGC, NUP153, NUP214, NUP35, NUP88, NWD1, NXNL2, OARD1, OAZ1, OBSCN, OBSL1, OC90, OCIAD1, ODAD4, ODF1, ODF2L, OIT3, OLFML1, OLFML2A, OLFML2B, OOSP1, OPN4, OPRK1, OPRM1, OR10AC1, OR11H7, OR2AP1, OR2D2, OR2T11, OR4C15, OR4D1, OR4F15, OR51E1, OR51G2, OR51I1, OR51I2, OR52A5, OR52H1, OR56B1, OR5T2, OR6P1, OR6V1, OR8J2, OR8J3, ORAI1, ORAI3, ORMDL1, OSBPL10, OSCP1, OSGEPL1, OTOF, OTOG, OTOGL, OTOP3, OTOS, OVCH1, OVOL2, OXA1L, OXCT1, OXGR1, OXR1, P2RX2, P2RX7, P3H2, PAAF1, PACC1, PACRG, PACRGL, PADI1, PADI2, PADI4, PAH, PALB2, PALD1, PAMR1, PANK1, PAPLN, PAPOLA, PARM1, PARP14, PARP16, PARP3, PASK, PATJ, PAXBP1, PCDH15, PCDH20, PCDHA10, PCDHGA10, PCDHGA9, PCK2, PCLO, PCM1, PCSK6, PCTP, PDCD2L, PDE1B, PDE1C, PDE3B, PDE4D, PDE5A, PDGFD, PDGFRL, PDSS2, PEAR1, PEBP1, PEBP4, PECR, PEPD, PER3, PEX1, PEX11A, PEX39, PEX6, PEX7, PGBD1, PGC, PGK2, PGLS, PGLYRP4, PGM1, PGS1, PHACTR1, PHKB, PHLDA1, PHLDB3, PI16, PIAS2, PIEZO1, PIGZ, PIK3C2G, PIK3R6, PILRA, PIM1, PIMREG, PIN1, PIP, PIP5KL1, PITPNC1, PIWIL3, PKD1L1, PKD1L2, PKD1L3, PKD2L1, PKD2L2, PKHD1, PKHD1L1, PKMYT1, PLA2G2A, PLA2G3, PLA2G4B, PLA2G4D, PLA2G6, PLAAT1, PLAAT5, PLB1, PLBD2, PLCB2, PLCD1, PLCG2, PLCH2, PLCZ1, PLD2, PLD3, PLEKHA4, PLEKHB2, PLEKHG4, PLEKHG6, PLEKHH1, PLEKHH2, PLIN5, PLOD2, PLOD3, PLPBP, PLPP2, PLPP4, PLSCR5, PMEL, PMFBP1, PMPCB, PNKD, PNKP, PNMT, PNPLA7, PODNL1, POLD3, POLE, POLK, POLQ, POLR1B, POLR1G, POLR2D, POLR3A, POMC, POMGNT1, POMT2, PON2, PON3, POR, POTEA, POU2F1, POU2F3, PPFIBP2, PPHLN1, PPIC, PPL, PPM1J, PPP1R12B, PPP1R1C, PPP1R2, PPP1R3A, PPP1R3D, PPP1R42, PPP1R8, PPP2R1B, PRADC1, PRC1, PRDM2, PRDM4, PREX2, PRICKLE4, PRKAG2, PRKAG3, PRKD1, PRKN, PRM3, PRODH2, PROK2, PROM1, PRPH, PRR29, PRSS12, PRSS21, PRSS57, PRUNE2, PRXL2A, PSCA, PSD2, PSMB4, PSMC6, PSMG1, PSRC1, PTCH2, PTGIS, PTGR1, PTGS1, PTH2R, PTK2, PTMA, PTN, PTPMT1, PTPN22, PTPN7, PTPRE, PTPRH, PTPRK, PTPRM, PTPRQ, PTRH1, PTTG1IP2, PTTG2, PUM1, PUM3, PUSL1, PWWP2B, PXDNL, PXK, PXMP2, PYGM, PYHIN1, PYROXD1, PZP, QPCT, QRICH2, QTMAN, QTRT2, R3HCC1L, R3HDML, RAB25, RAB34, RAB44, RABEPK, RABGAP1L, RAD1, RAD50, RAD51AP2, RAD51C, RAD52, RAD9B, RAET1E, RAG1, RAI14, RANBP17, RANBP2, RANGRF, RAPGEF3, RAPGEF5, RAPGEF6, RAPGEFL1, RARA, RASAL3, RASEF, RASGEF1B, RASGRF2, RASSF6, RBKS, RBL1, RBM43, RBM44, RBM46, RBMS1, RCAN1, RCCD1, RCN2, RECQL, RECQL5, REG1B, RELCH, RELN, REPS1, RERGL, RESP18, RETSAT, REXO4, REXO5, RFLNB, RFX6, RGL3, RGS11, RGS12, RGS20, RGSL1, RHBDD1, RHBDD3, RHBDL1, RHBDL2, RHBG, RIC3, RIMS1, RIOX2, RIPK3, RIPK4, RLBP1, RMDN2, RMND5B, RNASE12, RNASEL, RNF10, RNF103, RNF17, RNF181, RNF212, RNF213, RNF32, RNPEP, ROBO4, ROPN1L, ROS1, RP1, RP1L1, RPA2, RPAIN, RPAP2, RPGRIP1L, RPL14, RPL23A, RPL3L, RPS25, RPSA, RPUSD1, RPUSD4, RRP15, RRP8, RSKR, RSPH1, RSRC1, RTN3, RTN4IP1, RUBCN, RUBCNL, RUFY4, RUSF1, RXRG, RYR1, S100A3, S100Z, SACK1A, SACK1D, SACK1H, SAMD3, SAMD4A, SAMD9L, SAP30BP, SARDH, SAXO1, SAXO4, SCGB3A1, SCLT1, SCLY, SCML4, SCRT2, SCUBE2, SDCBP2, SDCCAG8, SDR39U1, SDR42E1, SDSL, SEC14L1, SEC14L3, SEC16B, SEC23IP, SEC24D, SEC31B, SELENOH, SELENOP, SELP, SEMA4F, SEMA6C, SEPSECS, SEPTIN2, SERAC1, SERGEF, SERINC4, SERPINA10, SERPINA12, SERPINA3, SERPINA9, SERPINB10, SERPINB11, SERPINB12, SERPINI2, SESN2, SETD6, SETMAR, SFI1, SFRP5, SFXN2, SFXN3, SGCA, SGCE, SGK1, SH2D4A, SH2D5, SH3BGR, SH3BP2, SH3TC1, SH3TC2, SHBG, SHISA4, SHISAL2B, SHLD1, SHOC1, SHPK, SHQ1, SI, SIGLEC5, SIGLEC9, SIGLECL1, SIGMAR1, SIPA1L3, SIRPG, SIRT3, SIRT5, SIT1, SLAIN1, SLC13A1, SLC14A2, SLC15A3, SLC15A5, SLC16A3, SLC16A8, SLC17A4, SLC22A1, SLC22A10, SLC22A11, SLC22A14, SLC22A16, SLC22A2, SLC22A24, SLC22A25, SLC22A31, SLC22A9, SLC25A12, SLC25A18, SLC25A2, SLC25A23, SLC25A31, SLC25A38, SLC25A46, SLC25A48, SLC26A1, SLC26A11, SLC26A4, SLC26A8, SLC27A3, SLC27A4, SLC27A5, SLC27A6, SLC28A2, SLC2A11, SLC2A8, SLC30A3, SLC30A8, SLC30A9, SLC35E4, SLC35G1, SLC36A4, SLC3A1, SLC45A4, SLC46A3, SLC48A1, SLC49A3, SLC4A1AP, SLC5A10, SLC5A11, SLC5A4, SLC60A2, SLC67A2, SLC6A13, SLC6A18, SLC6A19, SLC6A2, SLC6A20, SLC6A7, SLC75A1, SLC7A11, SLC7A6, SLC7A7, SLC7A8, SLC7A9, SLC9A5, SLC9A8, SLC9A9, SLCO1B3, SLCO4A1, SLFN12, SLFN12L, SLFN5, SLFNL1, SLX4IP, SMC4, SMCO1, SMIM1, SMIM12, SMIM22, SMLR1, SMTN, SMYD4, SNAPC1, SNAPC4, SNCA, SNRPE, SNX13, SNX14, SNX31, SOAT2, SOHLH1, SORBS1, SOSTDC1, SPACA3, SPACDR, SPAG16, SPAG17, SPAG4, SPAG5, SPAG6, SPAG9, SPARC, SPATA33, SPATA4, SPATA46, SPATA9, SPATS2, SPG7, SPHK1, SPNS3, SPP1, SPTBN5, SREBF2, SRPK1, SRSF7, SSH3, SSUH2, ST3GAL6, ST6GALNAC3, ST6GALNAC4, ST7L, STAB1, STAB2, STARD4, STARD6, STARD9, STAU1, STEAP2, STIM1, STK10, STK11IP, STK31, STK33, STOM, STON1, STON2, STX10, STX7, STYXL2, SULT1C3, SULT1C4, SUMF1, SUMO4, SUN1, SUPT3H, SURF1, SUSD1, SVEP1, SVIP, SVOPL, SYCE1L, SYCP1, SYDE2, SYNE1, SYNE2, SYNE4, SYNGR4, SYNM, SYT8, SYTL1, SYTL2, SYTL3, TAAR2, TAB2, TAC4, TACC2, TACR1, TAF15, TAF1A, TAF1B, TAF1C, TAL1, TANGO2, TARM1, TAS1R1, TAS2R10, TAS2R13, TAS2R3, TATDN3, TBC1D1, TBC1D32, TBC1D9B, TBCC, TBPL2, TBX19, TCAP, TCHH, TCHP, TCIRG1, TCP11, TCTN1, TDP2, TDRD10, TDRD6, TDRD9, TEKT1, TEKT3, TEKTIP1, TEKTL1, TEP1, TEPSIN, TEX14, TEX15, TEX30, TEX38, TEX52, TFAP4, TFB1M, TFR2, TG, TGFBR3L, TGM1, TGM4, TGM5, TGM6, THAP5, THAP8, THEMIS, THNSL1, TIAM2, TIGD1, TIGD4, TIPIN, TJP1, TLCD2, TLE5, TLR1, TM7SF3, TMBIM4, TMC1, TMC2, TMC7, TMC8, TMCO4, TMED3, TMEM102, TMEM106C, TMEM114, TMEM120A, TMEM134, TMEM143, TMEM144, TMEM165, TMEM170A, TMEM177, TMEM179B, TMEM18, TMEM186, TMEM207, TMEM209, TMEM217, TMEM218, TMEM225, TMEM225B, TMEM230, TMEM232, TMEM247, TMEM252, TMEM26, TMEM45B, TMEM52B, TMEM54, TMEM67, TMEM80, TMOD4, TMPO, TMPRSS12, TMPRSS15, TMPRSS3, TMPRSS5, TMPRSS7, TMPRSS9, TMTC1, TMTC4, TNFAIP6, TNFRSF10A, TNFRSF10B, TNFRSF10C, TNFSF18, TNNI3K, TNNT3, TNS2, TOGARAM2, TOP1MT, TOP3A, TOR2A, TP53I13, TP53I3, TP53TG5, TPO, TPP1, TPPP2, TPRG1, TPRG1L, TRAF7, TRAK1, TRAK2, TRAPPC2L, TRDN, TRIM29, TRIM37, TRIM38, TRIM4, TRIM45, TRIM5, TRIM58, TRIM59, TRIM65, TRIOBP, TRIP6, TRIT1, TRMT10B, TRMT44, TRMU, TRNT1, TRPA1, TRPM2, TRPM4, TRPV3, TRPV4, TRUB2, TSC2, TSEN2, TSFM, TSGA10IP, TSLIG3B, TSLIG3C, TSNAXIP1, TSPAN1, TSPAN32, TSPAN8, TSPEAR, TSTD2, TTC16, TTC21A, TTC21B, TTC23, TTC24, TTC27, TTC29, TTC3, TTC32, TTC33, TTC38, TTC39A, TTC6, TTC7A, TTLL10, TTLL3, TTLL6, TTN, TTYH2, TUBA3C, TUBB1, TUBGCP2, TUBGCP6, TUG1, TUT1, TXNDC15, TYMP, U2SURP, UBA6, UBA7, UBAP2, UBE2H, UBE2W, UBE4B, UBR2, UBXN10, UBXN11, UBXN8, UCK1, UEVLD, UFSP1, UGGT2, UGT2A1, UGT2B4, ULBP3, ULK4, UMOD, UMODL1, UNC13B, UNC45A, UNC45B, UNC5CL, UPB1, UPF3A, UPK2, UPP2, UQCC6, UQCRC1, UQCRQ, URB1, UROC1, USH1C, USH2A, USP39, USP4, USP45, USP50, USP54, UTP20, UTP6, VEPH1, VILL, VIT, VMAC, VNN2, VOPP1, VPREB1, VPS13B, VPS13C, VPS33A, VPS50, VPS8, VSIG10L, VSIG10L2, VSIG8, VSX1, VTN, VWA8, VWDE, WARS2, WDCP, WDHD1, WDR1, WDR17, WDR3, WDR31, WDR4, WDR41, WDR49, WDR5B, WDR6, WDR64, WDR72, WDR73, WDR74, WDR75, WDR83, WDR87, WDR97, WIPI2, WNK4, WNT10A, WRN, WWP1, WWTR1, XAF1, XIRP2, XPA, XRCC4, XXYLT1, XYLT2, YARS2, YIPF1, ZACN, ZAN, ZBBX, ZBED11, ZBED8L, ZBTB40, ZC2HC1C, ZC3H8, ZCCHC4, ZFAND1, ZFAND3, ZFAND4, ZFP2, ZFP69, ZFP82, ZFP91, ZFTRAF1, ZGRF1, ZIC2, ZKSCAN4, ZKSCAN7, ZMAT3, ZMYM5, ZNF100, ZNF107, ZNF124, ZNF138, ZNF141, ZNF165, ZNF180, ZNF212, ZNF215, ZNF221, ZNF23, ZNF266, ZNF277, ZNF343, ZNF347, ZNF354C, ZNF414, ZNF44, ZNF442, ZNF471, ZNF483, ZNF488, ZNF491, ZNF501, ZNF534, ZNF544, ZNF546, ZNF556, ZNF563, ZNF577, ZNF599, ZNF648, ZNF655, ZNF660, ZNF662, ZNF675, ZNF678, ZNF682, ZNF69, ZNF697, ZNF70, ZNF700, ZNF713, ZNF763, ZNF776, ZNF780A, ZNF780B, ZNF793, ZNF845, ZNF875, ZNF92, ZNF93, ZP1, ZP4, ZPBP, ZRANB3, ZSCAN1, ZSCAN25, ZSWIM7, ZYG11A

Column: 41467_2023_38951_MOESM4_ESM.xlsx-SupData_8-Unnamed_4; 41467_2023_38951_MOESM4_ESM.xlsx-SupData_9-Unnamed_4
Caption: for a strong deficit of homozygosity among protein-altering sequence variants in a meta-analysis of **1**  Supplementary Data 1-23
Genes (22): AGK, ATP5PB, BRF2, CASP9, CCDC59, CDC7, DHCR7, ELOF1, GBE1, GLE1, GTF2H3, HYLS1, MRPS30, MTG2, MVD, PKHD1, PMM2, PNKP, PUM3, RPAP2, TSFM, WARS2

Column: 41467_2023_38951_MOESM4_ESM.xlsx-SupData_11-Unnamed_4; 41467_2023_38951_MOESM4_ESM.xlsx-SupData_11-Unnamed_5
Caption: for a strong deficit of homozygosity among protein-altering sequence variants in a meta-analysis of **1**  Supplementary Data 1-23
Genes (6): ATP5PB, CCDC59, GTF2H3, MVD, PUM3, RPAP2

Column: 41467_2023_38951_MOESM4_ESM.xlsx-SupData_12-Supplementary_Data_12_Top_splice-QTls_among_homozgous_deficit_variant_RNA_sequencing_was_performed_on_whole_blood_from_Icelanders_n_13_175
Caption: for a strong deficit of homozygosity among protein-altering sequence variants in a meta-analysis of **1**  Supplementary Data 1-23
Genes (5): CCDC59, DHCR7, GBE1, PNKP, RPAP2

Column: 41467_2023_38951_MOESM4_ESM.xlsx-SupData_17-Supplementary_Data_17_geneLOFs_excluding_low-confidence_LoF_LoFtee_with_deficit_of_homozygotes_and_an_homozygout_count_between_2_and_5
Caption: for a strong deficit of homozygosity among protein-altering sequence variants in a meta-analysis of **1**  Supplementary Data 1-23
Genes (32): ALG8, BRCA2, CC2D2A, CCDC40, CRB2, CWF19L2, DBH, DYNC2H1, FANCI, FIGNL1, IDUA, INSL6, INTS11, IRAK2, LTV1, MRPS34, NBAS, PKD1L1, POLK, POLR1G, PTPRK, RAD50, RPUSD4, SHQ1, SLC27A4, SUPT3H, TPP1, TRIT1, TSEN2, TUBGCP2, UNC45B, YARS2

Column: 41467_2023_38951_MOESM4_ESM.xlsx-SupData_18-Unnamed_4
Caption: for a strong deficit of homozygosity among protein-altering sequence variants in a meta-analysis of **1**  Supplementary Data 1-23
Genes (50): ABCA4, ARHGEF2, BBS10, BRCA2, BRIP1, CC2D2A, CENPF, CPLANE1, CPPED1, CRB2, CWF19L2, DBH, DIAPH3, DNM2, DOHH, EIF2B2, EME2, EXOSC9, FBXW8, FHIP1A, FIGNL1, GLB1, GNE, GNL2, INVS, MMRN1, MRPS34, NOC3L, PATJ, PAXIP1, PLEKHG6, PLOD3, POLK, POLR1G, POMGNT1, PSAT1, RPUSD4, RUFY4, SEC16A, SEMA4F, SHQ1, SLC27A4, SMPD1, SSTR5, STX7, SUPT3H, TEX15, THUMPD2, TMEM52B, WNT10A

Column: 41467_2023_38951_MOESM4_ESM.xlsx-SupData_20-Supplementary_Data_20_Evidence_of_lethality_in_various_animal_models_for_orthologs_of_genes_carrying_variants_deficit_of_homozygosity
Caption: for a strong deficit of homozygosity among protein-altering sequence variants in a meta-analysis of **1**  Supplementary Data 1-23
Genes (25): AGK, ATP5PB, BRF2, BRIP1, CASP9, CCDC59, CDC7, CENPF, DHCR7, DIAPH3, ELOF1, GBE1, GLE1, GTF2H3, HYLS1, MRPS30, MTG2, MVD, PKHD1, PMM2, PNKP, PUM3, RPAP2, TSFM, WARS2

Column: 41467_2023_Article_38951.pdf-4-Gene
Genes (14): AGK, BRF2, BRIP1, CCDC59, CDC7, CENPF, DHCR7, ELOF1, GBE1, PKHD1, PNKP, PUM3, RPAP2, WARS2
